Source: Rummagene, which extracts columns of genes from supplementary tables. Genes are given as human symbols even where the study used another organism, and not in the table's order.

Genes (11): FAU, HTR1E, RPS17, RPS18, RPS19, RPS20, RPS23, RPS24, RPS25, RPS27, RPS28
Column: v1.xml-Table_3-Sample; v1.xml-Table_5-Sample

Paper: PMC13766546
